Paper: PMC8194179
Gene lists read by software from the paper's tables and supplementary files (Rummagene). Names were converted to human gene symbols, whatever the organism studied; row order is not kept.

Column: 12943_2021_Article_1384.nxml--target
Caption: **1**  List of RT-qPCR primers used in this studyMMP1MMP2ITGB1FN1ING4CDH1CDH2VIMLAPTM5LCKSERPINB2RPLP0PPIAPOLR2A
Genes (14): CDH1, CDH2, FN1, ING4, ITGB1, LAPTM5, LCK, MMP1, MMP2, POLR2A, PPIA, RPLP0, SERPINB2, VIM
